Paper: PMC9096119
Gene lists read by software from the paper's tables and supplementary files (Rummagene). Names were converted to human gene symbols, whatever the organism studied; row order is not kept.

Column: NIHMS1801593-supplement-7.xlsx-Supp_Table_6_SCmarkers_Figure5-gene
Caption: to infer differences in functional potential between the various cell states (Figures 5C and **Table S6**)
Genes (601): A2M, A4GALT, ABCA1, ABCA6, ABHD5, ABL2, ACKR3, ACOD1, ACP5, ACSL1, ACTG1, ACTN1, ACTN2, ADAMDEC1, ADGRE1, ADI1, ADM, ADORA2A, AHNAK, AKAP9, AKR7A2, ALAS1, ALDH2, ALOX5AP, ANPEP, ANXA1, ANXA2, ANXA4, ANXA5, AOAH, APOBEC3A, APOC2, APOE, APOL2, APP, AQP3, AREG, ARHGAP18, ARHGEF28, ARID5B, ARL11, ARL4D, ASAH1, ASL, ATF3, B3GNT5, B4GALT5, BAIAP2, BASP1, BATF, BCL2, BCL2A1, BEX3, BHLHE40, BIN1, BTG2, C1QB, C1QC, C2CD4B, C3, CALHM6, CALR, CAMP, CAVIN1, CBX4, CCL17, CCL18, CCL2, CCL20, CCL3, CCL4L1, CCNB1, CCNG2, CCR1, CCR7, CD163, CD177, CD200R1, CD274, CD38, CD40, CD63, CD69, CD82, CD83, CD86, CDA, CDH1, CDKN1A, CEMIP2, CENPK, CFAP251, CFD, CFP, CHCHD6, CHI3L1, CHIT1, CHST2, CIMAP1B, CISH, CITED2, CITED4, CLCF1, CLDN1, CLEC10A, CLEC4E, CLIC2, CMPK2, COLEC12, CORO1A, CORO2A, CPM, CPVL, CRELD2, CRIP2, CSF1, CSF2RA, CSF3R, CST3, CSTB, CTSA, CTSB, CTSC, CTSD, CTSG, CTSH, CTSL, CTSZ, CXCL1, CXCL13, CXCL2, CXCL3, CXCR5, CYBB, CYP1B1, CYP27A1, CYP2S1, CYP51A1, DALRD3, DDIT3, DDIT4, DDRGK1, DDX3Y, DHCR24, DNAJA1, DNAJA4, DNAJB1, DNASE2B, DST, DUSP6, EBI3, ECM1, EDNRB, EGLN3, EGR1, EGR2, EMP1, ENO3, ENOSF1, ENPP1, ENTPD1, EPAS1, EPB41L1, EPSTI1, EREG, ETHE1, ETV3, F13A1, F5, FABP4, FAM9C, FCAR, FCGR2A, FER1L6, FFAR4, FHL1, FN1, FNDC3B, FNIP2, FOLR2, FOS, FOSB, FTL, FUOM, FYB1, G0S2, GADD45A, GADD45B, GADD45G, GALNT12, GAS2L3, GAS6, GCA, GCNT2, GIMAP4, GJB2, GLDN, GLRX, GNA15, GNG11, GNS, GPAM, GPD1, GPD1L, GPNMB, GPR183, GPR35, GPR65, GPR68, GPR84, GRN, GSG1, GSN, GSTP1, H2AX, H2AZ1, HACD1, HAVCR2, HBEGF, HERC5, HES1, HEXB, HIF1A, HK3, HLA-DQA1, HMOX1, HPD, HPGD, HSD17B14, HSP90B1, HSPA5, HSPB1, HSPH1, HTRA1, HVCN1, ICAM1, ID1, ID2, ID3, IDO1, IER3, IER5L, IFI27, IFI30, IFI44, IFI6, IFIH1, IFIT1, IFIT2, IFIT3, IGF1, IGFBP7, IGFLR1, IL10, IL12B, IL1A, IL1B, IL1R2, IL1RN, IL23A, IL2RA, IL4I1, IL7R, INSIG1, IRAK2, IRF1, IRF4, IRF7, IRF8, ISG15, ISG20, ITGA6, ITGAV, ITM2C, ITPK1, JAML, JUNB, KCNA3, KCNK5, KIAA0408, KLF10, KLF2, KLF4, KLHDC8B, KPNA2, KYNU, LAIR1, LAMP3, LBHD2, LCN2, LDHA, LDLR, LGALS1, LGALS3, LGALS3BP, LGMN, LILRB4, LIMA1, LIMCH1, LIMD2, LIPA, LITAF, LMNA, LONRF3, LPL, LRRFIP2, LSP1, LTA4H, LTB4R, LTC4S, LYZ, MAFB, MAFF, MANF, MAP2K3, MAP4K4, MARCKS, MARCKSL1, MARCO, MATK, MCEMP1, MCM7, MDM2, MEF2C, MGLL, MGST1, MGST3, MID1IP1, MKNK2, MMP10, MMP19, MMP2, MMP7, MMP9, MRC1, MREG, MS4A6A, MS4A7, MSC, MSMO1, MT-ATP8, MT-ND3, MT1E, MT1M, MTCL1, MTSS1, MX1, MX2, MYADM, MYC, MYLIP, NAAA, NBN, NCAM1, NCEH1, NCF1, NCOA7, NDRG1, NDRG2, NEDD4L, NEDD9, NEK6, NET1, NEURL3, NFE2L2, NFKBIA, NFKBID, NFKBIZ, NINJ1, NKX3-1, NLRP3, NNAT, NOP2, NR1H3, NR4A1, NR4A2, NR4A3, NRP2, NT5C3A, NT5DC2, NUFIP1, OAS1, OAS2, OAS3, OASL, OLFML3, OLR1, OPTN, OSM, OTUD1, P2RY13, P2RY6, PABPC1, PADI2, PAPSS2, PAQR8, PCNA, PDCD4, PDE4B, PDGFB, PDIA6, PDLIM1, PDSS1, PECAM1, PFN1, PHLDA1, PID1, PKIB, PLA2G2D, PLA2G7, PLAAT3, PLAAT4, PLAC8, PLAU, PLAUR, PLBD1, PLD3, PLD4, PLEK, PLEKHF1, PLEKHO1, PLIN2, PLK2, PLTP, PLXNB2, PLXNC1, PMAIP1, PMP22, PPARG, PPP1R15A, PRDM1, PRDX1, PROS1, PSAP, PSME2, PSTPIP1, PTGDS, PTGER2, PTGS2, PTTG1, QPCT, RAB13, RAB9A, RALA, RAMP1, RAMP2, RAPGEF2, RBBP6, RBP4, RCAN1, RCSD1, RDH10, RDX, RGCC, RGS1, RGS10, RGS16, RGS2, RHBDD2, RHOU, RIGI, RIPK1, RMDN3, RNASE10, RNASE2, RND1, RND3, RPS4Y1, RSAD2, S100A10, S100A2, S100A4, S100A6, S100A9, S100P, SAMSN1, SAT1, SCN1B, SDC2, SDF2L1, SELENOP, SERPINB10, SERPINB2, SERPINB9, SERPINE1, SGCB, SGK1, SHTN1, SIGLEC1, SLAMF7, SLAMF9, SLC25A25, SLC25A44, SLC29A1, SLC2A1, SLC2A3, SLC39A8, SLC43A3, SLC46A1, SLC5A3, SLC6A8, SLC7A11, SLC7A7, SLC8A1, SLC9A1, SLFN11, SMC6, SMCO4, SNX10, SOCS1, SOD2, SPAG9, SPHK1, SPP1, SQLE, SRGAP1, SRXN1, ST8SIA4, STAB1, STAT1, STEAP4, STX11, STXBP2, TAF4B, TAGAP, TAMALIN, TCF4, TECR, TENT5A, TEX14, TFPI2, TFRC, TGFBI, TGFBR3, TGM2, THBS1, TIMP1, TIMP3, TM4SF19, TMEM107, TMEM121, TMEM176A, TMEM176B, TMEM38A, TMEM97, TNF, TNFAIP6, TNFAIP8, TNFRSF10D, TNFRSF18, TNFSF13B, TNFSF9, TNIP3, TNNI2, TNNT2, TNS3, TOB1, TOMM40, TPM4, TPPP3, TRAF1, TREM1, TREM2, TRIB1, TRIM72, TSPAN3, TSPAN33, TSPAN4, TSPYL2, TTC3, TUBA1A, TUBA1B, TUBA4A, TULP2, TVP23A, TXN, TXNIP, TXNRD1, TYMP, UAP1, UBE2D1, UBE2L6, UBE2S, UCP2, VAT1, VCAN, VEGFA, VMO1, VWF, WARS1, WDR45B, WLS, WNT5A, XAF1, YBX3, ZBTB43, ZFP36, ZFP36L1, ZFYVE19, ZNF267, ZNF511

Column: NIHMS1801593-supplement-5.xlsx-Supp_Table_4_SCmarkers_Figure3-gene
Caption: annotated based on highly expressed marker genes using Seurat’s FindMarkers function (Figures 3I and **Table S4**)
Genes (1380): A2M, A2ML1, A4GALT, AADAC, ABCA1, ABCA4, ABCA6, ABCG1, ABHD5, ABL2, ACKR3, ACOD1, ACOT7, ACP5, ACSL1, ACTG1, ACTN1, ACTN2, ADAMDEC1, ADCY2, ADGB, ADGRE1, ADGRE5, ADGRF1, ADH7, ADI1, ADM, ADORA2A, AGR2, AGR3, AHNAK, AHSP, AK7, AK8, AK9, AKAP14, AKAP6, AKAP9, AKR1C1, AKR7A2, ALAS1, ALDH1A1, ALDH1A3, ALDH2, ALDH3A1, ALOX5AP, ANK3, ANKFN1, ANKMY1, ANKRD31, ANKRD37, ANKRD66, ANKUB1, ANLN, ANO1, ANPEP, ANXA1, ANXA2, ANXA4, ANXA5, AOAH, AP1M2, APOBEC3A, APOC2, APOD, APOE, APOL2, APP, AQP3, AQP5, AREG, ARHGAP11A, ARHGAP18, ARHGEF26, ARHGEF28, ARID5B, ARL11, ARL4D, ARMC3, ASAH1, ASL, ASPM, ATAD2, ATF3, ATF7IP2, ATP12A, ATP1B1, ATP2C2, ATP9A, AURKA, AURKB, AZGP1, B3GNT5, B4GALT5, B9D1, BACH2, BAG3, BAIAP2, BASP1, BATF, BBOF1, BCAM, BCAS1, BCL2, BCL2A1, BCL7A, BEX1, BEX2, BEX3, BHLHE40, BICDL1, BIN1, BIRC5, BLK, BRCA1, BRCA2, BTBD16, BTG2, BUB1, C11orf16, C1QB, C1QC, C1orf87, C20orf96, C21orf58, C22orf15, C2CD4B, C3, C4BPA, C5AR1, C6orf118, C7orf57, CA6, CABCOCO1, CALCRL, CALD1, CALHM6, CALR, CALY, CAMP, CAPS, CAPS2, CAPSL, CATIP, CAVIN1, CAVIN2, CBX4, CCDC146, CCDC148, CCDC170, CCDC180, CCDC181, CCDC30, CCDC33, CCDC34, CCDC39, CCDC40, CCDC50, CCDC60, CCDC78, CCDC81, CCL17, CCL18, CCL2, CCL20, CCL24, CCL3, CCL4L1, CCL5, CCL8, CCN1, CCN2, CCNA2, CCNB1, CCNB2, CCND1, CCNG2, CCP110, CCR1, CCR6, CCR7, CD14, CD163, CD164L2, CD177, CD19, CD1C, CD2, CD200, CD274, CD36, CD38, CD3D, CD3E, CD3G, CD40, CD40LG, CD63, CD69, CD79A, CD79B, CD82, CD83, CD86, CDA, CDC20, CDC42EP3, CDC6, CDCA2, CDCA3, CDH1, CDH15, CDH26, CDK1, CDK15, CDKL1, CDKL4, CDKN1A, CDKN1C, CDKN2B, CDKN3, CDS1, CDT1, CEMIP2, CENPE, CENPF, CENPK, CENPM, CENPW, CEP126, CEP55, CERKL, CERS4, CES1, CETN2, CFAP100, CFAP107, CFAP126, CFAP141, CFAP144, CFAP157, CFAP161, CFAP210, CFAP221, CFAP251, CFAP298, CFAP300, CFAP44, CFAP45, CFAP46, CFAP52, CFAP53, CFAP54, CFAP57, CFAP58, CFAP65, CFAP69, CFAP70, CFAP73, CFAP74, CFAP96, CFAP99, CFD, CFH, CFL2, CFP, CGA, CHCHD6, CHI3L1, CHIT1, CHL1, CHST2, CHST9, CIB3, CIBAR2, CIMAP1B, CIMAP3, CIMIP6, CISH, CIT, CITED2, CITED4, CKAP2L, CKB, CLCF1, CLDN1, CLDN3, CLDN8, CLEC10A, CLEC17A, CLEC4D, CLEC4E, CLEC6A, CLGN, CLIC2, CLIC3, CLIC6, CLNK, CLSPN, CLU, CLXN, CMA1, CMPK2, CMTM2, CNN3, COBL, COL21A1, COL8A2, COLEC12, CORO1A, CP, CPA3, CPM, CPVL, CR2, CRACD, CRELD2, CRIP2, CRYAB, CRYZ, CSF1, CSF2RA, CSF3R, CSPP1, CSRP2, CST3, CST6, CST7, CSTB, CTLA4, CTSA, CTSB, CTSC, CTSD, CTSG, CTSH, CTSL, CTSW, CTSZ, CTTN, CTTNBP2, CXCL1, CXCL13, CXCL2, CXCL3, CXCR5, CYB561, CYB5D2, CYBB, CYP1B1, CYP27A1, CYP2F1, CYP2S1, CYP4B1, CYP51A1, DALRD3, DCDC2B, DCN, DDIT3, DDIT4, DDR1, DDRGK1, DDT, DDX3Y, DEPDC1, DERL3, DEUP1, DHRS9, DIAPH3, DLEC1, DLGAP5, DLL1, DNAAF1, DNAAF11, DNAAF4, DNAH1, DNAH10, DNAH11, DNAH2, DNAH3, DNAH5, DNAH6, DNAH7, DNAH9, DNAI1, DNAI3, DNAI4, DNAI7, DNAJA1, DNAJA4, DNAJB1, DNAJB13, DNAJB4, DNALI1, DNASE2B, DOC2B, DPF1, DPP6, DRC1, DRC10, DRC11, DRC12, DRC2, DRC3, DRC4, DRC7, DRC9, DSC3, DSP, DST, DTHD1, DUSP6, DYDC1, DYDC2, DYNC2H1, DYNC2I1, DYNLRB2, DYNLT4, E2F1, E2F8, EBI3, ECE1, ECM1, ECRG4, ECT2L, EDNRB, EFCAB10, EFEMP1, EFHB, EFHC1, EFHC2, EGLN3, EGR1, EGR2, EHF, ELAPOR2, ELF3, ELFN2, EMP1, ENO3, ENOSF1, ENPP1, ENPP3, ENTPD1, EPAS1, EPB41L1, EPB41L4A, EPCAM, EPHA2, EPHX1, EPSTI1, ERBB2, ERCC6L, EREG, ERICH2, ESCO2, ESRP1, ETHE1, ETS1, ETV1, ETV3, EXPH5, EYA2, EZH2, F13A1, F5, FABP4, FADS2, FAM161A, FAM178B, FAM184A, FAM3B, FAM81A, FAM81B, FAM9C, FANK1, FAT1, FBP2, FBXO15, FBXO30, FCAR, FCER1A, FCGBP, FCGR1A, FCGR2A, FCRL1, FCRL3, FCRL5, FCRLA, FFAR4, FGGY, FHAD1, FHL1, FILIP1, FILIP1L, FLACC1, FLT3, FMO2, FMO3, FN1, FNDC3B, FNIP2, FOLR2, FOS, FOSB, FOXA1, FOXJ1, FOXM1, FOXP2, FOXP3, FRMPD2, FSCN1, FST, FTL, FUOM, FYB1, FYB2, FZD6, G0S2, GADD45A, GADD45B, GADD45G, GALNT12, GAS2L3, GAS6, GATA2, GCA, GCHFR, GCNT1, GCNT2, GIMAP4, GIMAP7, GIPC2, GIPR, GJB2, GLRX, GM2A, GMNC, GNA15, GNG11, GNLY, GNS, GOLM1, GPAM, GPD1, GPD1L, GPNMB, GPR183, GPR35, GPR65, GPR68, GPR84, GPX2, GRB7, GREM1, GRHL2, GRN, GSN, GSTA1, GSTA3, GSTA5, GSTM3, GSTP1, GTSE1, GZMA, GZMB, GZMH, GZMK, GZMM, H1-3, H1-4, H1-5, H2AC6, H2AX, H2AZ1, H3C15, HACD1, HAVCR2, HBEGF, HDC, HEATR9, HERC5, HES1, HEXB, HHEX, HIF1A, HJURP, HK3, HLA-DQA1, HMGCS1, HMGN3, HMMR, HMOX1, HOATZ, HOPX, HPD, HPGD, HPGDS, HSD17B14, HSP90B1, HSPA5, HSPB1, HSPH1, HTRA1, HUNK, HVCN1, HYDIN, ICAM1, ICAM4, ICOS, ID1, ID2, ID3, ID4, IDO1, IER3, IER5L, IFI27, IFI30, IFI44, IFI6, IFIH1, IFIT1, IFIT2, IFIT3, IFNG, IFT22, IFT54, IFT56, IFT74, IFT81, IGF1, IGF2BP2, IGFBP2, IGFBP5, IGFBP7, IGFLR1, IL10, IL12B, IL1A, IL1B, IL1R2, IL1RN, IL23A, IL2RA, IL2RB, IL33R, IL3RA, IL4I1, IL6, IL7R, INKA1, INSIG1, IQCH, IQGAP3, IQUB, IRAK2, IRF1, IRF4, IRF7, IRF8, IRX3, IRX5, ISG15, ISG20, ITGA6, ITGAV, ITGB7, ITK, ITM2A, ITM2C, ITPK1, JAG1, JAKMIP2, JAML, JCHAIN, JUNB, JUP, KCNA3, KCNJ2, KCNK5, KIAA0408, KIAA1217, KIAA2012, KIF11, KIF14, KIF15, KIF19, KIF1C, KIF20B, KIF22, KIF24, KIF27, KIF2C, KIF4A, KIF9, KIFC1, KLF10, KLF2, KLF4, KLHDC8B, KLHDC9, KLRB1, KLRD1, KLRF2, KNDC1, KNL1, KPNA2, KRT23, KRT7, KRT8, KYNU, LAIR1, LAMC2, LAMP3, LAX1, LBH, LBHD2, LCA5, LCK, LCN2, LDHA, LDLR, LDLRAD4, LGALS1, LGALS3, LGALS3BP, LGMN, LHB, LHX2, LIAT1, LIF, LILRB4, LIMA1, LIMCH1, LIMD2, LIPA, LITAF, LKAAEAR1, LMCD1, LMNA, LMO7, LONRF3, LPAR5, LPL, LRATD1, LRRC23, LRRC36, LRRC46, LRRC75B, LRRFIP2, LRRIQ1, LSP1, LSR, LTA, LTA4H, LTB, LTB4R, LTC4S, LYZ, MAB21L4, MAFB, MAFF, MAK, MAL2, MANF, MAP1A, MAP2K3, MAP2K6, MAP3K19, MAP4K4, MAPK15, MARCKS, MARCKSL1, MARCO, MAST4, MATK, MCEMP1, MCM10, MCM3, MCM4, MCM5, MCM7, MCOLN2, MDH1B, MDM2, MECOM, MEF2C, MEIS2, MELK, MET, MGLL, MGST1, MGST3, MID1IP1, MISP, MKI67, MKNK2, MLF1, MLLT3, MLPH, MMP1, MMP10, MMP17, MMP19, MMP2, MMP9, MND1, MNS1, MORN2, MORN3, MORN5, MRC1, MREG, MRLN, MS4A1, MS4A2, MS4A3, MS4A6A, MS4A7, MS4A8, MSC, MSLN, MSMO1, MSR1, MT-ATP8, MT-ND3, MT1E, MT1M, MTSS1, MTUS1, MUC15, MUC20, MUC5B, MX1, MX2, MYADM, MYB, MYBL2, MYC, MYCBPAP, MYCL, MYH14, MYL9, MYLIP, MYO1B, MZB1, NAAA, NAV2, NBEA, NBL1, NBN, NCAM1, NCAPD2, NCAPG, NCEH1, NCF1, NCKAP1, NDC80, NDRG1, NDRG2, NEDD4L, NEDD9, NEK1, NEK10, NEK11, NEK2, NEK6, NET1, NEURL3, NFE2L2, NFIB, NFKBIA, NFKBID, NFKBIZ, NHERF2, NIBAN3, NICOL1, NINJ1, NKG7, NKX3-1, NLRP3, NME5, NME9, NNAT, NOP2, NOVA1, NPHP1, NR1H3, NR2F2, NR4A1, NR4A2, NR4A3, NRP2, NSUN7, NT5C3A, NT5DC2, NTRK1, NUCB2, NUF2, NUFIP1, NWD1, OAS1, OAS2, OAS3, OASL, OCIAD2, OCLN, ODAD2, ODAD3, ODAD4, ODAPH, OLFML2A, OLFML3, OLR1, OPTN, OSBPL6, OSCP1, OSM, OTOS, OTUD1, OXT, OXTR, P2RY13, P2RY6, P4HTM, PABPC1, PACRG, PACSIN1, PADI2, PALLD, PAM, PAPSS2, PAQR8, PCLAF, PCNA, PCSK1N, PCSK5, PDCD4, PDE4B, PDGFB, PDIA6, PDLIM1, PDLIM3, PDLIM4, PDSS1, PDZK1IP1, PECAM1, PERP, PFN1, PHGDH, PHLDA1, PHLDA2, PIBF1, PID1, PIGR, PIH1D2, PIKFYVE, PIP, PITPNM1, PKIB, PKMYT1, PLA2G2D, PLA2G7, PLAAT3, PLAAT4, PLAC8, PLAT, PLAU, PLAUR, PLBD1, PLCB4, PLD3, PLD4, PLEK, PLEKHD1, PLEKHF1, PLEKHG2, PLEKHO1, PLEKHS1, PLIN2, PLK2, PLPP2, PLTP, PLXNB1, PLXNB2, PLXNC1, PMAIP1, PMEPA1, PMP22, PNOC, POF1B, PPARG, PPIL6, PPM1J, PPP1R15A, PPP1R9A, PRC1, PRDM1, PRDX1, PRKAR2B, PROC, PROM1, PROS1, PRR11, PRSS22, PRSS23, PRSS35, PRSS57, PSAP, PSCA, PSIP1, PSME2, PSTPIP1, PTCHD1, PTCRA, PTGDS, PTGER2, PTGS2, PTPN3, PTPRCAP, PTPRF, PTPRS, PTPRZ1, PTTG1, PXDC1, QPCT, RAB13, RAB15, RAB25, RAB27B, RAB36, RAB44, RAB9A, RAD51AP1, RALA, RAMP1, RAMP2, RAPGEF2, RARRES1, RASSF4, RASSF9, RBBP6, RBMS3, RBP4, RBPMS, RCAN1, RCSD1, RDH10, RDX, REV3L, RFLNB, RGCC, RGS1, RGS10, RGS13, RGS16, RGS2, RGS22, RHBDD2, RHEX, RHOU, RHPN1, RHPN2, RIBC2, RIGI, RIIAD1, RIPK1, RMDN3, RNASE2, RNASEH2A, RND1, RND3, ROBO2, RP1, RPGR, RPS4Y1, RRM2, RSAD2, RSPH1, RSPH4A, RSPH9, S100A1, S100A10, S100A13, S100A2, S100A4, S100A6, S100A8, S100A9, S100P, S1PR1, SAMD15, SAMSN1, SASH1, SAT1, SCD5, SCGB1A1, SCML4, SCN1B, SCN9A, SCNN1A, SDC2, SDC4, SDF2L1, SDR16C5, SEC14L3, SEL1L3, SELENBP1, SELENOM, SELENOP, SELL, SEMA3D, SERPINB10, SERPINB11, SERPINB2, SERPINB9, SERPINE1, SERPINE2, SERPING1, SFRP4, SGCB, SGK1, SGO1, SH3YL1, SHCBP1, SHTN1, SIGLEC1, SIGLEC6, SIRPG, SKA3, SLAMF7, SLAMF9, SLC16A11, SLC18A2, SLC22A16, SLC22A4, SLC25A25, SLC25A29, SLC25A44, SLC27A2, SLC29A1, SLC2A1, SLC2A3, SLC30A2, SLC34A2, SLC35F1, SLC39A8, SLC43A3, SLC44A4, SLC45A3, SLC46A1, SLC47A2, SLC51A, SLC5A3, SLC6A14, SLC6A8, SLC7A11, SLC7A7, SLC8A1, SLC9A1, SLC9A4, SLCO1A2, SLCO2B1, SLFN11, SLFN13, SMC2, SMC4, SMC6, SMCO4, SNTN, SNX10, SOCS1, SOD2, SORL1, SOX2, SOX21, SOX4, SOX5, SPA17, SPACA9, SPAG1, SPAG16, SPAG17, SPAG5, SPAG6, SPAG8, SPAG9, SPATA17, SPATA18, SPEF2, SPHK1, SPINK2, SPINK8, SPNS3, SPOCK2, SPRED1, SPRY1, SPTBN1, SQLE, SRGAP1, SRXN1, ST6GALNAC1, ST8SIA4, STAB1, STAT1, STEAP4, STK26, STMN1, STMND1, STX11, STXBP2, SUCNR1, SVIL, SYNE1, SYNE2, SYNGR1, SYNPO, SYT5, SYTL2, TACC2, TACC3, TACSTD2, TAF4B, TAGAP, TAMALIN, TBC1D8, TCEAL2, TCF15, TCF4, TCHH, TECR, TEKT1, TEKT2, TEKT3, TENT5A, TENT5C, TESC, TEX14, TEX26, TEX9, TFPI2, TFRC, TGFB1I1, TGFBI, TGFBR3, TGM2, THBS1, THSD4, TIMP1, TIMP3, TJP1, TJP3, TK1, TLL2, TLN2, TM4SF19, TMC4, TMC5, TMEM107, TMEM121, TMEM125, TMEM176A, TMEM176B, TMEM232, TMEM38A, TMEM45A, TMEM61, TMEM97, TMPO, TMPRSS3, TNF, TNFAIP6, TNFAIP8, TNFRSF18, TNFRSF19, TNFSF10, TNFSF13B, TNFSF14, TNFSF9, TNNI2, TNNT2, TNS3, TOB1, TOGARAM2, TOMM40, TOP2A, TOX2, TOX3, TP73, TPM4, TPPP3, TPSD1, TPX2, TRAF1, TREM1, TREM2, TRH, TRIB1, TRMT9B, TROAP, TSNAXIP1, TSPAN1, TSPAN12, TSPAN13, TSPAN19, TSPAN2, TSPAN3, TSPAN33, TSPAN4, TSPAN6, TSPYL2, TST, TSTD1, TTC16, TTC24, TTC29, TTC3, TTLL6, TUBA1A, TUBA1B, TUBA4A, TUBB, TUBB2B, TULP2, TVP23A, TXN, TXNIP, TXNRD1, TYMP, TYMS, UACA, UAP1, UBE2D1, UBE2L6, UBE2S, UBE2T, UBXN10, UCP2, UGT2A1, UNC13C, USP51, UTS2B, VAT1, VCAN, VEGFA, VILL, VMO1, VNN1, VNN2, VPREB3, VTCN1, VWF, WARS1, WDR38, WDR45B, WDR54, WFDC2, WLS, WNT5A, WWC1, XAF1, YBX3, ZBBX, ZBED2, ZBTB32, ZBTB43, ZDBF2, ZDHHC1, ZFP36, ZFP36L1, ZFYVE19, ZMYND10, ZNF267, ZNF331, ZNF462, ZNF474, ZNF503, ZNF511, ZWINT

Column: NIHMS1801593-supplement-6.xlsx-Supp_Table_5_SCmarkers_Figure4-gene
Caption: cell cluster to elucidate the functional potential of each cell cluster (Figures 4C and **Table S5**)
Genes (291): ABCB1, ACOT7, ACP5, ACTG1, ACTN1, ADGRE1, AGR3, AHNAK, AKR7A2, ALOX5AP, ANXA1, ANXA2, AREG, ARID5B, ASAH1, ATF3, ATP1B1, BACH2, BAIAP2, BATF, BATF3, BCL2, BCL2A1, BEX2, BHLHE40, BICDL1, BTG2, C1QB, CA6, CALR, CALY, CCL20, CCL4L1, CCL5, CCNG2, CD160, CD2, CD38, CD3D, CD3E, CD3G, CD40LG, CD63, CD69, CD79A, CD83, CENPF, CERS4, CFAP53, CFAP96, CFL2, CFP, CGA, CHST2, CLNK, CPE, CRACD, CSF1, CST7, CTLA4, CTSA, CTSL, CTSW, CXCL13, CXCR5, CYP51A1, DDIT3, DDIT4, DDX3Y, DNAJA1, DNAJB1, ECE1, EGLN3, EGR1, EGR2, EMP1, ENPP1, ETV1, ETV3, FAM241A, FILIP1L, FNDC3B, FOS, FOSB, FOXP3, FST, FTL, FUOM, FYB1, GADD45B, GADD45G, GAPDHS, GIMAP4, GIMAP7, GIPC2, GLRX, GNA15, GNLY, GPR183, GPR65, GPR68, GSTP1, GZMA, GZMB, GZMH, GZMK, GZMM, H2AX, HEXB, HHEX, HLA-DQA1, HMGCS1, HMGN3, HSP90B1, HSPA5, HSPH1, HYDIN, ICOS, ID2, ID3, IER5L, IFI27, IFI30, IFI6, IFNG, IGFLR1, IL1B, IL21, IL2RA, IL33R, IL7R, INSIG1, IRAK2, IRF4, ISG20, ITGAV, ITK, ITM2A, ITM2C, JAML, JUNB, KCNA3, KIF1C, KIF20B, KLF10, KLF2, KLF4, KLRB1, KLRC3, KLRD1, KYNU, LAIR1, LDHA, LDLRAD4, LGALS1, LGALS3, LIMD2, LMNA, LSR, LTB, MAFF, MANF, MAP2K3, MARCKSL1, MAST4, MATK, MCM4, MLLT3, MS4A1, MSMO1, MT-ATP8, MT-ND3, MTSS1, MYADM, MYB, MYCBPAP, MYLIP, NBEA, NEK1, NEK10, NET1, NFKBIA, NFKBID, NFKBIZ, NINJ1, NKG7, NR4A1, NR4A2, NTRK1, NUFIP1, ODAPH, OLFML2A, OPTN, PABPC1, PCSK1N, PDCD4, PDIA4, PDIA6, PECAM1, PLAAT3, PLD3, PLEK, PLEKHF1, PLIN2, PLK2, PMEPA1, PPP1R15A, PRDX1, PROS1, PRSS57, PTCHD1, PTGS2, PTTG1, RAB9A, RAPGEF2, RCSD1, RGS1, RGS16, RGS2, RHOU, RIPK1, RPS4Y1, S100A10, S100A13, S100A4, S100A6, S100A9, S1PR1, SAMSN1, SCML4, SCN1B, SDC4, SEL1L3, SELENOP, SESN2, SGK1, SIRPG, SLC2A1, SLC2A3, SLC8A1, SMC4, SMCO4, SNX10, SOCS1, SPAG17, SPAG9, SPINK2, SPOCK2, SQLE, STMN1, STX11, SYTL2, TAGAP, TAMALIN, TCHH, TENT5C, TESC, TGFBR3, TIMP1, TMIGD2, TNF, TNFAIP8, TNFRSF18, TNFSF10, TNFSF11, TNFSF13B, TNFSF9, TNIP3, TNNI2, TOB1, TOX2, TRAF1, TRIB1, TSPAN2, TSPAN4, TSPYL2, TUBA1A, TUBA1B, TUBA4A, TUBB2B, TXN, TXNIP, UBE2D1, UBE2S, VAT1, VEGFA, ZDBF2, ZFP36, ZFP36L1, ZNF331, ZNF503
